Paper: PMC12827997
Source: Rummagene, which extracts columns of genes from supplementary tables. Genes are given as human symbols even where the study used another organism, and not in the table's order.

Column: 41419_2025_8313_MOESM14_ESM.pdf-0-Gene_name
Genes (5): ARG1, CD163, GAPDH, IL10, MRC1
